Paper: PMC13550640
Source: Rummagene, which extracts columns of genes from supplementary tables. Genes are given as human symbols even where the study used another organism, and not in the table's order.

Column: 41467_2026_76218_MOESM4_ESM.xlsx-Fig3g-Unnamed_1
Genes (9): KLF3 SREBF1 PPARA NFE2L2 SREBF2 MLXIPL HNF4A MYC E2F1
